Gene lists read by software from the paper's tables and supplementary files (Rummagene). Names were converted to human gene symbols, whatever the organism studied; row order is not kept.

Genes (33): BIN1, BLK, BTG1, CASP6, CCND3, CDCP1, CHSY1, CNDP2, DDIT4, DSTN, DUSP1, ETS1, EZR, FKBP5, H1-10, IQGAP2, KLF2, MAP2K1, MXD4, P4HA1, PLP2, SAP30, SEMA4D, SMAP2, SMIM3, SOCS1, SORT1, THOP1, TIPARP, TOX2, TSC22D3, TXNIP, YBX3
Column: v1.xml-Table_1-Primary_B_cells

Genes (9): BCL2A1, CSK, CYB561A3, EGR2, HMOX1, LPXN, LTA, LYSMD2, PEA15
Column: v1.xml-Table_1-Unnamed_3

Genes (49): AIDA, AP3S1, BIN1, BTLA, CASP6, CCDC102A, CCDC6, CCND3, CDCP1, CFLAR, CHPT1, CLIP1, CNDP2, COQ8A, CYTIP, DDIT4, DSTN, EZR, FGD2, FKBP5, FOXN3, HACD2, INIP, IQGAP2, KLF2, MCUB, P4HA1, PTPN1, RASSF2, RASSF4, S100A10, SAP30, SLC15A4, SLC16A3, SLC44A2, SMAP2, SMIM3, SORT1, STRBP, STUM, SYCP3, THOP1, TIPARP, TMEM243, TOX2, TSC22D3, TXNIP, VAMP5, VKORC1
Column: v1.xml-Table_1-Unnamed_6

Genes (46): ACADM, ADAR, ADO, AGPAT5, APEX1, BCL2A1, CD40, CD83, CSK, DDX21, DKC1, DNAJA1, DYNLL1, EGR2, GADD45B, GAR1, HMOX1, HSP90AB1, HSPD1, HVCN1, IFIH1, LPXN, LTA, LYSMD2, MS4A1, MTX2, NABP1, NHP2, NOP16, P2RY10, PEA15, PLEK, POLR1C, PRDX1, PRELID1, PRMT1, SAMSN1, SLAMF7, SMARCC1, SPIB, SQSTM1, TIMM23, TLR7, TRAF1, YRDC, ZNF267
Column: v1.xml-Table_1-Unnamed_9

Paper: PMC7172499
